Paper: PMC8000074
Gene lists read by software from the paper's tables and supplementary files (Rummagene). Names were converted to human gene symbols, whatever the organism studied; row order is not kept.

Column: animals-11-00723.nxml--Parameter
Genes (5): DAP, HR, OCA2, POMT1, SGSM3
